Paper: PMC1185567
Source: Rummagene, which extracts columns of genes from supplementary tables. Genes are given as human symbols even where the study used another organism, and not in the table's order.

Column: 1465-9921-6-75.nxml--cDNA
Caption: from each sample were primed with oligo dT and reverse-transcribed with SuperScript™ RT for **1**  Primers used in RT-PCR analysisCCL2CXCL9CXCL10CXCL11CD3CD14SP-Aβ-actin
Genes (5): CCL2, CD14, CXCL10, CXCL11, CXCL9
